Paper: PMC5395616
Source: Rummagene, which extracts columns of genes from supplementary tables. Genes are given as human symbols even where the study used another organism, and not in the table's order.

Column: Table_1.XLSX-Table_S1-Unnamed_1
Caption: mPFC Shank3 interactome with the previously generated HP+STR interactome (Figure 2A and Supplementary Table **S1**)  Click here for additional data file
Genes (542): CACNA1E, PRKAR2B, PGD, CSNK1D, CPAP, ACTR2, GTPBP4, HSP90AB1, ACTG1, ACTR3B, FCGBP, SLC1A3, LRRC73, VAPB, SUCLA2, KRT16, FGF12, NEBL, MAPRE2, GAP43, MAP1A, ATP5PB, NT5DC3, LGI1, PLCB1, PYGB, ARHGEF7, GAPDH, KRT6C, GABBR1, SPTBN1, LETM1, IARS2, SLC25A1, ATP2A2, TDRD7, PHB2, N4BP3, DDX17, DDB1, RAB7A, ATP5IF1, MRPL28, GNAO1, DLGAP3, TCF25, MRPS31, DNAJA3, SPAG5, PDHB, OTUB1, CTSB, PGK1, CAND1, HNRNPD, GDI1, OXR1, ACAA1, RPA1, CA10, FAAH, MYL12B, CLTA, NLRP3, CAP1, APP, CKB, NPTN, ADGRL1, GRHL2, HGS, HSPA4, ATP1A1, PRDX1, CTBP1, DUSP3, FBXO7, EIF4A2, CNRIP1, CANX, HSPA4L, IMPA1, SFXN5, CKMT1B, AKR1A1, RAB14, CADPS, ABI1, SDR39U1, PKM, RAB2A, DPYSL2, HNRNPC, IDH3A, NDUFV1, SUCLG1, PICK1, GOT2, TRAF3, FSCN1, VIM, NDUFS4, EFEMP2, GLS, PGAM1, ALDH6A1, HSPA9, SIRT2, UBA1, SRPK2, SFXN1, SRRM2, AP2M1, THRAP3, SHARPIN, SRSF9, NDUFS2, CORO1C, CAPZB, CDS2, ABI2, ALDH1B1, NCAM1, TOP1, REEP2, ATP6V1G2, TANC2, YWHAZ, RPS7, GNA11, ANK2, NCKIPSD, RMDN3, PPP3CA, SPACA3, YWHAG, GDI2, RAB5C, HSD17B10, DDX3X, SORBS2, SH3GL3, HNRNPA2B1, PRDX5, EEF1A2, TUBA1C, ICAM5, ATP2B4, SYNPO, IQSEC1, ACTB, DDX1, LDHA, VDAC1, MEGF6, ERI3, CAMKV, LZTS2, SDHB, TUBA1B, ATP5PD, RAB3B, ABCD4, ATP5F1A, ATP1B2, SNRPN, PSMD2, SYNJ1, CTNND2, TRRAP, JUP, CAMK4, UCHL1, SDHA, NDUFA9, DMXL2, GPM6B, CLTC, KHDRBS1, UQCRFS1, HSPA1A, DLGAP4, HADHA, ATN1, MEGF10, ADAM23, ARF4, UQCRC2, WASF1, EID1, CAMK2D, SHANK3, SYP, PDE2A, FUS, SLC25A18, DBNL, HARS1, NGEF, ACTC1, SNAP91, RAB10, PHF12, RALB, SLC48A1, BDH1, ATL1, SLC25A11, ARHGAP19, PFN2, SYNGR1, IDH3G, HOMER2, STK32C, ABCB5, GPR162, VPS18, ANK3, HRAS, CBR1, OXCT1, ALDH5A1, THY1, FLNA, TMPRSS13, PHACTR1, FRYL, H3C14, TSG101, SFXN3, TECR, NBEA, CCT8, BCAS1, RTN3, RAP1A, TNIP2, SND1, HNRNPA1, ENO2, HECW1, STX1A, GPD2, NOP56, CRELD1, ATP1B1, LZTS3, IQSEC2, CPNE4, ACADL, GRIN1, PARK7, ACSBG1, LASP1, TRIP10, C1QBP, KCNAB1, DLG2, SORBS3, NOTCH1, PTCH1, DSTN, PFKM, RGS7, RUNDC3A, ACLY, AP3B2, UQCRC1, TNR, HNRNPK, GPS1, PRDX2, CDC42, CCT3, SLC25A12, EFHD2, COPS6, RAB18, HNRNPA0, LINGO1, ATP6V1C1, WWP1, RAC1, ACAT1, GGT7, FAM13A, SLC4A4, CENPL, YWHAB, ARF6, EVL, GDA, GNAQ, MEGF11, BAIAP2, CTSD, KRT14, PTPRZ1, MDH1, DNAJC6, MDH2, ITSN1, ARHGAP44, HSPD1, PTPRS, NGRN, USP8, ADD1, RHOA, NR1D1, NLGN1, ATP6V1H, ACTN2, RAB21, TUBB2B, PPP2R1A, TFIP11, GOT1, ARPC5, PSMD4, SYT1, PPP1R9B, ATAD3C, PLEKHA4, PDK3, ENPP6, NAP1L1, ELP1, ATP2A1, PRKDC, PODXL2, H4C9, ACTA1, PHLDB1, CRMP1, CDC42BPB, SIPA1, GRN, NDUFS1, TMX2, QSOX1, RAB3C, LTBP4, NSF, SLC3A2, ARPC1A, WDR48, SH3GL2, PRKAR1A, NFASC, ALDOA, TMEM14C, SYT5, DLG4, CDIPT, ATP6V1A, GSTM5, SEPTIN11, NRXN1, FKBP8, TUBA4A, NCDN, HSPA5, SECISBP2, MICU3, HAGH, CTTN, SHANK2, YWHAQ, COPB1, LTBP3, ABCF1, HNRNPA3, EZR, PIP5K1C, PDIA6, KCP, MBIP, ZCCHC2, TAGLN3, FLOT1, SV2A, JAG2, P3H2, RPL3, MACF1, MAOA, CLASP2, GNA14, ASPSCR1, PRMT2, CIBAR1, TOMM70, PPP1R13L, SETD2, KIF6, CYB5R3, ITGBL1, KHDRBS3, HABP4, MT-ND5, AP2A1, COQ5, EFEMP1, RPL14, FIGNL1, ADGRL3, CCT6A, AHCYL1, ICA1, TCP1, TUBAL3, HSPA8, NDUFS7, SCCPDH, DPYSL5, MBP, ELAVL1, CS, TIMM22, NOTCH3, SV2B, CRB1, ATP5F1B, AKAP5, IGSF9, DNAH8, EXOG, NDUFA10, TMEM163, TRIM9, MAPK1, CYP51A1, FRS3, DLGAP1, KCTD12, ACTN4, HNRNPU, TUBA1A, CALCOCO1, CAMK2B, MBOAT7, DNAJA2, EMC2, KIF5C, HOMER1, LDHB, SOD2, MAPRE1, MYO5B, ME3, ENO1, ALB, NRBF2, RPL17, NCEH1, NELL2, GSTM3, YWHAE, KIAA0232, SHANK1, MCRS1, OVOL1, CNTN1, SLC25A46, H2AZ2, CYTIP, PTGS2, PI4KA, PPP3CB, SPTAN1, RPS15, VCP, DDX3Y, CYFIP2, CPSF6, PHYHIPL, PPHLN1, STX1B, SLC16A1, AFG3L2, DYNC1H1, RBM5, RAB6A, TAF4B, NDUFA2, DLGAP2, CEP72, DNM2, PDIA3, HOMER3, AP1B1, SLC1A2, SCYL3, SLC25A22, NOTCH2, NAPA, ME1, POLR3B, OPA1, CCT7, CALR, DLD, TRIM27, NEFL, PAFAH1B1, CCR5, MARK3, YWHAH, RAB4B, AGPAT1, PFKL, SPTBN2, SLC12A6, TLN2, SLC25A23, RPL22, MRM3, BCAN, ANKRD35, HADH, ABAT, CLU, HNRNPDL, H3-3A, SEPTIN8, DCTN2, BIN1, ITM2C, ACTN1, ATP2B2, GNB2, GNB1, AK1, KCNAB2, SYNGAP1, GNAZ, STXBP1, MT-ND4, EEF1A1, ARPC2, ARPC5L

Column: Table_1.XLSX-Table_S1-Unnamed_4
Caption: mPFC Shank3 interactome with the previously generated HP+STR interactome (Figure 2A and Supplementary Table **S1**)  Click here for additional data file
Genes (543): NRBF2, ATN1, SLC4A4, TUBB2B, CAND1, SYP, ARPC1A, ANK2, YWHAH, FIGNL1, NLRP3, KCTD12, NRXN1, CYTIP, DLG4, DDX3X, PDHB, DLGAP2, NELL2, ENPP6, NDUFS7, RAB14, ANK3, SLC12A6, PFN2, IDH3G, EEF1A1, PHACTR1, PLEKHA4, EFHD2, SEPTIN8, MEGF11, COQ5, H3-3A, SNAP91, USP8, SUCLA2, HSPA9, CTSB, ICA1, DLGAP3, PRMT2, TUBA4A, ACTR3B, NGRN, PRDX1, PTPRS, PTGS2, SDHB, KHDRBS3, ALB, DMXL2, ALDH1B1, ATP5F1B, PPHLN1, RALB, SRPK2, ERI3, DYNC1H1, LTBP4, HECW1, EFEMP2, MEGF6, GNAO1, REEP2, ARPC5L, MAOA, KRT14, COPS6, NCAM1, SDR39U1, DLG2, AGPAT1, CIBAR1, AP2M1, FUS, TSG101, ASPSCR1, HOMER1, TMX2, PIP5K1C, GDA, GPD2, MACF1, RPL22, SLC1A2, SLC25A22, LINGO1, SH3GL3, N4BP3, DNAJA2, MCRS1, H3C14, ATP1B1, PPP2R1A, SLC25A11, SDHA, P3H2, ATP1A1, ZCCHC2, ALDH5A1, SPAG5, BAIAP2, RAB6A, PHYHIPL, MBOAT7, ACADL, ADD1, STX1B, TIMM22, DBNL, NEBL, TNR, ACTA1, ATP2B4, MDH2, HNRNPA2B1, SND1, SOD2, EID1, SV2A, PRKAR1A, ACTN1, TRIP10, RAB10, LGI1, PARK7, SRRM2, CRB1, PDK3, FLNA, WWP1, AP3B2, SH3GL2, SFXN5, SFXN1, GDI2, STK32C, ACAT1, NOP56, NEFL, VPS18, CA10, FLOT1, GLS, NDUFS1, MAPK1, SPTBN2, ARPC5, ARF4, SIRT2, CDC42BPB, UQCRFS1, YWHAQ, GRHL2, ICAM5, CTBP1, ELAVL1, CLTC, HSD17B10, YWHAG, PGK1, BDH1, STXBP1, CAMK2D, UQCRC1, ATP5PD, PDIA3, CS, SCYL3, ALDH6A1, PI4KA, KIF6, ATP5F1A, PDE2A, NDUFA2, DSTN, TUBA1A, SHANK2, CCT8, WASF1, TANC2, MT-ND5, NDUFS4, PGD, SIPA1, DNAJA3, QSOX1, CKMT1B, UCHL1, DPYSL5, CDIPT, MRM3, PYGB, IQSEC1, CAMKV, CRMP1, ELP1, CLTA, FAAH, PPP1R9B, PFKL, MRPL28, GAPDH, NAP1L1, HSP90AB1, FRS3, ACSBG1, RAB3B, NCEH1, EIF4A2, CCR5, NDUFA10, SORBS2, KCNAB2, TMPRSS13, TRIM9, DLD, MDH1, SRSF9, RAB18, GOT2, CDC42, MAPRE1, BCAN, SHANK3, ATAD3C, CSNK1D, SLC25A46, ATP6V1G2, PPP1R13L, PRKDC, SLC48A1, GRN, DDB1, GNA14, TLN2, NOTCH3, SPTBN1, YWHAE, RAB21, ITM2C, HOMER2, FGF12, GNB1, MT-ND4, NBEA, GNAQ, ALDOA, KRT16, AFG3L2, RTN3, HNRNPD, TOMM70, GAP43, TMEM163, CLASP2, FBXO7, TOP1, ADAM23, ABI2, KCP, AK1, PHLDB1, TDRD7, ATP2A1, PFKM, AKAP5, AP2A1, ATP6V1H, MRPS31, ACTG1, RAB2A, RPL17, NR1D1, CENPL, GGT7, RPA1, PICK1, LDHA, NOTCH2, EFEMP1, NAPA, PHF12, CLU, RBM5, IDH3A, OPA1, HADHA, OXR1, RAB3C, ACAA1, NT5DC3, HSPA5, HNRNPA0, APP, ENO1, EXOG, PRKAR2B, CAMK2B, RAC1, ME1, GPR162, SLC3A2, ARHGAP44, TECR, KIF5C, CYFIP2, ENO2, GNAZ, POLR3B, CTSD, SLC25A23, CKB, ATP5IF1, PRDX2, DPYSL2, CAMK4, DLGAP1, ACTN4, HSPA4, CORO1C, GSTM3, MEGF10, MBP, ADGRL1, RAB7A, OTUB1, MYL12B, HNRNPC, SORBS3, RAB4B, RAB5C, RPS7, HABP4, TNIP2, STX1A, FRYL, PPP3CB, CPAP, ACTN2, KHDRBS1, UBA1, GNA11, PODXL2, HRAS, LASP1, SLC25A18, SNRPN, SETD2, HGS, CNRIP1, KCNAB1, ABCD4, CPNE4, IGSF9, ITGBL1, ATL1, VIM, SLC16A1, CCT6A, JAG2, DNAH8, DDX3Y, ARPC2, CCT3, TMEM14C, GPM6B, H4C9, PDIA6, TAF4B, RUNDC3A, PGAM1, SFXN3, ACTR2, SYNJ1, CAP1, ANKRD35, PPP3CA, ACTB, ARHGEF7, RHOA, TCF25, DCTN2, IMPA1, SYT5, PSMD2, BCAS1, CTNND2, YWHAB, CNTN1, PTPRZ1, SARS1, LDHB, VAPB, HAGH, TUBA1B, ABI1, MAP1A, TCP1, LZTS3, DDX1, EVL, ME3, TAGLN3, PRDX5, RPS15, HSPA8, HOMER3, TUBA1C, ATP6V1C1, NDUFV1, RPL14, GPS1, HNRNPA1, HNRNPA3, CRELD1, NCKIPSD, NLGN1, SPTAN1, NCDN, THY1, TUBAL3, BIN1, CTTN, RGS7, LRRC73, CALCOCO1, NDUFA9, CEP72, ABCB5, NPTN, ADGRL3, HSPA4L, VDAC1, ATP5PB, GSTM5, COPB1, NGEF, RAP1A, CDS2, FKBP8, KRT6C, GOT1, HNRNPK, SHARPIN, HNRNPDL, OVOL1, FCGBP, PHB2, NDUFS2, LTBP3, HSPD1, HARS1, GNB2, GDI1, AKR1A1, CYB5R3, CAPZB, ARF6, DUSP3, SEPTIN11, EEF1A2, DNM2, SHANK1, ACTC1, AHCYL1, ATP1B2, NFASC, PSMD4, MYO5B, DNAJC6, ATP2B2, SECISBP2, PTCH1, PLCB1, LETM1, PKM, HADH, SYNGR1, SLC25A12, SV2B, DLGAP4, MARK3, KIAA0232, RMDN3, NSF, FSCN1, SCCPDH, LZTS2, CALR, UQCRC2, IARS2, WDR48, CACNA1E, ATP2A2, HSPA1A, SLC1A3, MBIP, C1QBP, CADPS, FAM13A, ABCF1, THRAP3, TRRAP, YWHAZ, ABAT, CANX, ATP6V1A, GTPBP4, TRIM27, SUCLG1, AP1B1, RPL3, SYNGAP1, TFIP11, EMC2, ITSN1, OXCT1, DDX17, ARHGAP19, CPSF6, GRIN1, H2AZ2, MICU3, TRAF3, SYT1, SLC25A1, EZR, SPACA3, NOTCH1, CBR1, GABBR1, IQSEC2, HNRNPU, ACLY, SYNPO, VCP, CYP51A1, PAFAH1B1, MAPRE2, CCT7, JUP
